Paper: PMC3986071
Source: Rummagene, which extracts columns of genes from supplementary tables. Genes are given as human symbols even where the study used another organism, and not in the table's order.

Column: pone.0093338.s002.docx-0-Gene_symbol
Caption: value <0.05, a ‘top hits’ list was created. This consisted of 87 common genes (**Table S2**)  Fold change, read number and statistical significance for the 87 ‘top hit’ genes. These genes were identified using a fold increase of >4 and a p<0.05 in both species. A functional classification of these genes by “protein class” is shown in Figure 2.(DOCX)  Click here for additional data file
Genes (87): CH25H, KRT6B, CXCL2, SLPI, CLEC4E, IL33R, TFPI2, CXCL3, CEMIP2, KRT6A, GFPT2, TGM2, GDF15, MMP10, PLA2G7, SCIMP, ADAMTS1, CCR7, IL4R, IGFBP4, NRG1, CD274, SH2D5, PMAIP1, CD68, PLA2G2A, COTL1, TNFRSF11B, UPP1, PHLDA1, PLAUR, SH2D2A, FOSL1, CCL19, TIMP1, TNFRSF12A, CCN1, S100A9, SAMSN1, LCN2, CCR1, ELF3, ANGPTL4, SOD2, HBEGF, ICAM1, FGF7, SOCS3, SLFN5, HK3, RND1, CXCL5, KRT17, CXCL1, PTGIR, KLK6, P2RY6, CCL18, OSMR, CCL20, SRGN, MSR1, GPRC5A, CCL3, IL6, SERPINB9, MMP1, CCL4, OASL, GPR4, GJA5, LILRA5, TREM1, ADAMTS4, KRT6C, NR4A3, RAB20, KRT16, CCL2, MMP3, IL1B, CEMIP, SLC11A1, SERPINE1, IL24, PTGS2, SLC6A14

Column: pone.0093338.s002.docx-0-Ensemble_ID_Human
Genes (81): KRT6B, NRG1, CLEC4E, KRT17, TGM2, FOSL1, ADAMTS4, ICAM1, SCIMP, S100A9, SRGN, TNFRSF12A, KRT16, MSR1, GDF15, CXCL2, TFPI2, IL4R, CD68, MMP3, RND1, OSMR, CCL20, RAB20, MMP1, OASL, SH2D5, NR4A3, CCL19, LCN2, SH2D2A, IL24, PTGIR, ELF3, CEMIP, TNFRSF11B, SAMSN1, GPR4, SLC11A1, SLFN5, SERPINB9, GPRC5A, COTL1, PLAUR, CXCL3, GFPT2, P2RY6, CCR1, IL1B, CXCL5, HK3, SLPI, HBEGF, CXCL1, PHLDA1, FGF7, ANGPTL4, TREM1, MMP10, IL6, UPP1, PMAIP1, TIMP1, KRT6C, PTGS2, CD274, SOCS3, CCN1, ADAMTS1, IGFBP4, CEMIP2, PLA2G7, KLK6, SERPINE1, PLA2G2A, LILRA5, KRT6A, CCL2, CCR7, CH25H, IL33R
